Paper: PMC12191643
Gene lists read by software from the paper's tables and supplementary files (Rummagene). Names were converted to human gene symbols, whatever the organism studied; row order is not kept.

Column: cimb-47-00435.nxml-Table_1-Gene
Genes (12): SIKE1 TLR5 TLR8 TLR1 TLR4 TLR2 CD14 IRAK4 FPR2 IRAK3 TAB2 FPR1

Column: cimb-47-00435.nxml-Table_2-Gene
Genes (10): HLA-DOB HLA-DPA1 PRRC2C HLA-DQB1 TAPBP HLA-DQA1 HLA-DRA HLA-DPB1 MR1 HLA-DRB1

Column: cimb-47-00435.nxml-Table_3-Gene
Genes (31): JUNB STAT5B PIK3CG SOCS3 FYN PIK3R1 RORA CEBPD CEBPB ARNT PIK3CB FOSL2 SMAD4 CEBPG STAT3 PIK3IP1 REL JAK2 PAX5 CEBPA BCL6 MAF MAFB LYN STAT1 HIF1A GATA3 NFKBIA NFIL3 PTEN SMAD2

Column: cimb-47-00435.nxml-Table_4-Gene
Genes (10): IL32 TGFB1 IL15 CD36 IL6ST THBS1 TGFA IL1RN IL1A ISG20L2

Column: cimb-47-00435.nxml-Table_5-Gene
Genes (18): IL2RB IFNGR1 IL1RAP IFNAR1 CSF2RA IFNAR2 IL1R2 TGFBR3 IL18R1 CSF2RB IL6R IL7R IL18RAP IFNGR2 IL1R1 IL27RA IL17RA IL4R

Column: cimb-47-00435.nxml-Table_6-Gene
Genes (9): TFRC CLEC5A APP CLEC1B CPD PTX3 APLP2 NCF4 DEFA4

Column: cimb-47-00435.nxml-Table_7-Gene
Genes (11): C1QA C1RL CR1 CD59 CD46 CD55 ITGAX C3AR1 C1QB ITGAM C5AR1

Column: cimb-47-00435.nxml-Table_8-Gene
Genes (8): MMP8 MMP9 MMP25 SERPINB2 SERPINA1 ELANE TIMP2 SERPINB1

Column: cimb-47-00435.nxml-Table_9-Gene
Genes (12): ITGB3 PROS1 F8 F2RL1 MCFD2 TFPI F5 ITGA2B THBD F13A1 PDGFC PLAUR

Column: cimb-47-00435.nxml-Table_10-Gene
Genes (15): PDK3 HK3 ENO1 PKM LDHA PFKFB2 PYGL PGK1 GAPDH PDP1 HK2 BPGM GPI LDHB PFKFB3

Column: cimb-47-00435.nxml-Table_11-Gene
Genes (12): TCIRG1 CA2 ATP6AP2 ATP6V0E1 ATP6V0B ATP11A ATP6V0E2 CA4 ATP6V1C1 ATP11B ATP6V1A ATP6V1D

Column: cimb-47-00435.nxml-Table_12-Gene
Genes (26): GZMM CD2 TRD IKZF1 TARP GZMH PRF1 ZAP70 TCF7L2 GZMB NCOR2 NFAT5 TCF7 GZMA GNLY CD3G NFATC3 TBX21 LY9 LCK GZMK CD3D CD8A NFATC2IP ID2 CD3E
